Gene lists read by software from the paper's tables and supplementary files (Rummagene). Names were converted to human gene symbols, whatever the organism studied; row order is not kept.

Genes (22): ADGRL3 AIF1L ARHGDIG CADM4 CAMKV COL9A3 DHODH FREM2 GASK1A GLB1L2 GLDC GNG4 GNG7 HES6 HNRNPA3 IQCK ISYNA1 LAMC3 MAGED2 MAST1 MMP15 SMIM45
Column: mmc1.pdf-7-ABAT

Genes (24): ARK2C ASPNAT MYH14 NCAN NDRG2 NOTCH1 PDE3B PEG3 PREX1 PTPRZ1 RLBP1 S100B SAPCD2 SBK1 SCARB1 SCRG1 SOX5 SPTBN2 TEX15 TMPRSS5 TPD52 TRAF4 TUBB2B ZNF276
Column: mmc1.pdf-7-MYBL2

Genes (21): AHNAK2 ANXA2 ARHGAP24 BEND6 BICC1 CALCOCO2 CASP4 CAV2 CCN1 CD109 CD24 CLCF1 COL5A1 COL5A2 COL6A1 CSRP1 EMP1 FAM180A FAP GALC WBP1L
Column: mmc1.pdf-8-AHNAK

Genes (23): HEBP2 HLX IGFBP7 LOXL2 LRP10 LTBP2 LY96 MYD88 MYH9 MYOF NABP1 NPC2 PALLD PARVA PGRMC2 PHF11 POLR2B PXK RRAS SPARC STC2 TNFSF4 VEGFC
Column: mmc1.pdf-8-GPR176

Genes (149): ABCG2 ACAT1 ADORA2A AHR AKT1 ALK ARF1 ARFGAP1 ATM ATP5MGL ATP6V0A1 AURKB AXL BAX BCL2 BCL2L1 BCL2L10 BIRC5 BRAF BRDT BTK CA9 CASP3 CDK9 CERK CNR2 CPT1A CRBN CTSL CXCR2 CYP17A1 DHFR DNM1 DNMT1 DOT1L DPP4 DRD2 EGFR EHMT2 EP300 EZH2 F2R FAAH FLT3 FNTA GLS GPER1 GPX4 GSK3B HDAC1 HDAC3 HDAC6 HDAC8 HMGCR HNF4A HRH2 HSP90AA1 IDH1 IGF1R IKBKB IKBKE JAK2 KDM1A KIF11 KLF5 KPNB1 LYPLA1 MAP3K8 MAPK14 MCL1 MDM2 MEN1 MET MGMT MTOR NAE1 NAMPT NCEH1 NPM1 NR0B2 NR1D1 NR1H4 NR3C1 P2RX7 PAK4 PDE5A PDK2 PICK1 PIK3CA PIK3CB PIK3CD PIK3CG PKM PLAUR PLD2 PLK1 POLA1 PPID PRKCB PRKDC PSMB5 PTGS2 PTK2 PTP4A3 RAD51 RARA RARB RARG RHOA RIPK1 RRM1 S1PR1 S1PR2 S1PR3 SCARB1 SIRT1 SIRT2 SLC5A1 SMO SPHK1 SRC SRD5A2 STAT3 STK33 SYK TACC3 TASP1 TERT TGFBR1 TNKS TOP1 TOP2A TP53 TRPC6 TRPV4 TSPO TTK TXN TYMS UBA1 UGCG USP14 USP7 VCP VDR WEE1 WRN XIAP XPO1
Column: mmc4.xlsx-Correlation_between_DGC-Unnamed_1; mmc5.xlsx-Correlation_between_GSC-Unnamed_1

Paper: PMC12496224
